Paper: PMC6161790
Gene lists read by software from the paper's tables and supplementary files (Rummagene). Names were converted to human gene symbols, whatever the organism studied; row order is not kept.

Column: oncotarget-09-33337.nxml--Gene
Caption: nonsense mutations, frameshift insertions, and frameshift deletions in ≥ 50 samples derived from the **1**  Frequently mutated genes and mean variant allele frequencies and hazard ratiosPIK3CATP53TTNMUC16CDH1GATA3KMT2CMAP3K1HMCN1USH2ARYR2SYNE1FLGSPTA1DMDNEBZFHX4
Genes (17): CDH1 DMD FLG GATA3 HMCN1 KMT2C MAP3K1 MUC16 NEB PIK3CA RYR2 SPTA1 SYNE1 TP53 TTN USH2A ZFHX4
